Paper: PMC10831507
Gene lists read by software from the paper's tables and supplementary files (Rummagene). Names were converted to human gene symbols, whatever the organism studied; row order is not kept.

Column: mmc5.xlsx-Sheet_1-Symbol
Genes (1054): ABCA8, ABCB6, ABI3BP, ACAA2, ACAD9, ACE2, ACHE, ACOT4, ACTA2, ACTG2, ADAM10, ADAM23, ADAM28, ADAMTS1, ADAMTSL5, ADH1B, ADM, ADRA2A, AEBP1, AFF3, AGA, AGL, AGR3, AK2, AK5, AKAP12, AKR1B10, ALDH16A1, ALDH1A3, ALDH3B2, ALPK2, AMFR, AMOT, ANGPTL1, ANGPTL2, ANK3, ANKRD1, ANKRD22, ANKRD35, ANLN, ANP32E, ANPEP, ANTXR1, ANXA10, ANXA2, ANXA6, ANXA9, AOC3, AOX1, AP1M2, AP1S2, APOBEC1, APOD, APOL3, APOL4, AQP1, AQP3, ARF3, ARFGEF2, ARHGDIB, ARK2N, ARL6IP1, ARMCX1, ASB2, ASCL2, ASPH, ASPHD2, ASPM, ATAD2, ATF5, ATP1B1, ATP2C2, ATP6V1B2, ATP8B2, ATP8B3, AURKA, AURKB, AXL, B3GALNT1, B3GNT3, B3GNT4, BAIAP2, BARX1, BATF, BAX, BCL2L10, BDNF, BGN, BICC1, BIN2, BIRC5, BLNK, BMAL2, BMF, BNC2, BNIP3L, BOC, BSPRY, BUB1, C12orf57, C18orf21, C1QTNF1, C1R, C1S, C1orf115, C1orf116, C1orf210, C1orf54, C1orf56, C3, C3orf52, C4BPB, C7, CA2, CABIN1, CACHD1, CALD1, CALML4, CAMK2N2, CAP2, CARD11, CARD6, CAV2, CBX2, CCDC24, CCDC68, CCL2, CCL20, CCL7, CCL8, CCND2, CD2, CD24, CD244, CD248, CD34, CD40, CD53, CD55, CD8B, CDC20, CDC42SE1, CDC50B, CDC6, CDCA2, CDCA5, CDCA7L, CDCA8, CDH1, CDH11, CDH17, CDH2, CDH3, CDH4, CDK2, CDKN1A, CDKN2A, CDS1, CDX1, CDX2, CEACAM5, CEACAM6, CENPA, CENPF, CEP72, CES3, CGN, CGREF1, CH25H, CHAC2, CHD6, CHFR, CHN1, CHRDL1, CHRDL2, CHST5, CLDN11, CLDN18, CLDN23, CLDN4, CLDN5, CLDN7, CLEC11A, CLEC2B, CLIP3, CLSTN3, CMTM3, CNKSR1, CNN1, CNN3, CNOT7, CNTNAP1, CNTNAP2, COL11A1, COL12A1, COL14A1, COL15A1, COL16A1, COL1A2, COL22A1, COL3A1, COL4A1, COL5A1, COL5A2, COL6A1, COL6A2, COL6A3, COL8A1, COL8A2, COL9A3, COMP, COPS3, COQ2, COX7A1, COXFA4L3, CPA4, CPVL, CPXM2, CRAT, CREB3L4, CROT, CRTC2, CRYAB, CSNK1G1, CTH, CTHRC1, CTSC, CTSE, CTSK, CX3CL1, CXADR, CXCL1, CXCL12, CXCL13, CXCL2, CXCR3, CYB5D1, CYBRD1, CYLD, CYP1B1, CYP2C18, CYSLTR2, DAB2, DAB2IP, DACT2, DAPP1, DCAKD, DCN, DCUN1D1, DCUN1D3, DDAH2, DDR2, DENND2D, DES, DHCR24, DHCR7, DIDO1, DIO2, DKK3, DLC1, DMKN, DMWD, DNAJB5, DNMT3A, DOCK10, DOCK5, DPP4, DPT, DPYSL3, DQX1, DSC2, DSP, DTX2, DUOX2, DUSP23, DUSP4, E2F1, E2F8, ECHDC2, ECM2, EDIL3, EDNRA, EFEMP1, EFEMP2, EGFR, EGR2, EHF, ELF3, ELF5, ELN, ELOVL2, ELOVL6, EMILIN1, EML1, EMP3, EMX1, ENPP5, EPB41L5, EPDR1, EPHA3, EPM2AIP1, EPN3, EPPK1, EPS8L1, ERBB3, ERP27, ERP29, ESPL1, ETHE1, ETNK1, ETV4, EVI2A, EXOSC9, F2R, F2RL1, F2RL2, FA2H, FAAH2, FABP1, FAM110C, FAM50B, FAP, FAT4, FBLN1, FBLN2, FBN1, FBP1, FBXL16, FBXO32, FBXO44, FBXO6, FECH, FEZ1, FGD2, FGF2, FGF5, FGF7, FGFBP1, FGFR1, FHL1, FKBP1B, FKRP, FLAD1, FLNA, FLNC, FLOT1, FMO1, FMO2, FNDC1, FNTB, FOXA1, FOXD1, FOXM1, FOXQ1, FRMD4B, FRZB, FSTL1, FUS, FUT1, FUT3, FUT6, FUT8, FXYD3, FZD7, GABBR1, GAD1, GAL, GALE, GALNT2, GALNT3, GAS7, GBP2, GCNT1, GCNT3, GDF11, GEM, GFPT2, GGCX, GGT6, GIMAP2, GJB6, GLB1L, GLIPR1, GLT8D2, GNAO1, GNB4, GNG11, GNLY, GOLPH3, GOLT1A, GPBAR1, GPC1, GPC6, GPHN, GPNMB, GPR176, GPR25, GPR87, GPRC5A, GPT, GPX2, GRB7, GREM1, GREM2, GRHL1, GRHL2, GRPEL2, GRWD1, GSTA1, GTF2A2, GTF2E1, GUCY2C, GYPC, GZMK, HAND2, HAPLN3, HAS2, HAS3, HBS1L, HCST, HDAC6, HEG1, HEYL, HHEX, HIBCH, HIF3A, HIPK2, HK2, HMGB3, HMOX1, HNF4G, HNRNPL, HOOK1, HOXA5, HOXB3, HOXB5, HOXC4, HOXC5, HPN, HPS5, HPSE, HS3ST1, HS3ST3A1, HS6ST2, HSPB6, HSPB7, HTR1D, HTRA1, ID1, IFI16, IFT57, IGF1, IGFBP4, IGFBP7, IGSF9, IL13RA2, IL17D, IL1R2, IL1RN, IL20RA, IL33, IL6R, ILDR1, IMPA1, INMT, INPP4B, INSR, IQGAP3, IRAK2, IRF6, IRS2, ISLR, ISOC1, ITPKA, JAM2, JAM3, JPH2, KALRN, KBTBD11, KCNJ8, KCNK1, KCNK6, KCNMA1, KCNMB1, KCNRG, KCTD12, KCTD17, KCTD9, KDELR3, KDSR, KHDRBS3, KIF12, KIF15, KIF18A, KIF23, KIF2C, KIF4A, KIFC1, KIR2DL4, KLF3, KLF5, KLK1, KLK10, KLK5, KLK6, KLK8, KLRD1, KMO, KPNA1, KRT16, KRT19, KRT5, KRT7, KRTCAP3, KSR1, KYNU, LAMA3, LAMA4, LAMA5, LAMB1, LAMB3, LAMC2, LAYN, LCN2, LCP1, LGALS1, LILRB1, LIPG, LIPH, LIX1L, LMO3, LMOD1, LOX, LRFN4, LRRC32, LTBP3, LUM, LYG1, MAGEA12, MAL2, MAP1A, MAP1B, MAP3K6, MAP7, MAPK13, MARCKS, MARVELD2, MARVELD3, MB, MBNL1, MBNL3, MBP, MCM10, MCM7, MDM2, ME1, ME2, MECP2, MEI1, MEIS1, MFAP1, MFAP4, MGP, MIB1, MKI67, MLH1, MMP2, MN1, MOCS3, MOSPD3, MOXD1, MPP7, MRAS, MRGPRF, MRPL54, MSH4, MSRB3, MST1R, MSTO1, MT1G, MT1H, MT1X, MT2A, MTA2, MUC20, MUC6, MXRA7, MXRA8, MYBL2, MYH10, MYH11, MYH14, MYL9, MYLK, MYO1G, MYO5B, MYO7B, MYOCD, NAB1, NAP1L3, NAP1L4, NAV3, NCOA7, NDE1, NDN, NDRG1, NEDD9, NEGR1, NEK6, NEXN, NFATC2, NGFR, NID1, NMNAT3, NOL3, NPNT, NQO1, NRG1, NRXN2, NT5E, NUCB2, NUDT11, NUF2, NUP210, NUP62, NUTF2, NXPH4, OASL, OGN, OLFML2B, OMD, OTX1, OVOL2, OXSM, PAFAH1B2, PAK6, PALM, PAPPA, PARD6B, PARP3, PBK, PBX3, PCDH7, PCOLCE, PDE4A, PDE7B, PDGFRB, PDGFRL, PDLIM3, PGGT1B, PGM5, PHACTR2, PHACTR4, PHF5A, PHLDA2, PHLDA3, PHYH, PI16, PIAS2, PIGM, PIGT, PKD2, PKMYT1, PKP2, PKP3, PLA2G4C, PLAA, PLAC8, PLAGL1, PLCB3, PLCG1, PLCXD2, PLEK2, PLEKHA4, PLEKHG4, PLEKHG6, PLK1, PLN, PLOD2, PLVAP, PLXDC2, PMP22, PNMA2, PODN, POF1B, POFUT1, POFUT3, POLDIP3, POLR3G, POPDC1, POPDC2, POPDC3, POSTN, POU2F3, PPARA, PPIB, PPIC, PPL, PPM1A, PPP1R11, PPP1R12B, PPP1R14C, PPP1R14D, PPP1R3D, PPP1R8, PPP4R1, PRC1, PRELID2, PREP, PRICKLE1, PRKCG, PRKCQ, PRKD1, PRKD2, PRMT6, PRND, PROC, PROM2, PROS1, PRPF39, PRR11, PRR15, PRR16, PRRX1, PRRX2, PRSS8, PRTFDC1, PRUNE2, PSD, PSIP1, PSMD4, PSRC1, PTAFR, PTGDS, PTGIS, PTGS2, PTK7, PTPN14, PTPN2, PTPN22, PTPN7, PTX3, PYCR1, RAB17, RAB22A, RAB23, RAB25, RAB27B, RAB31, RAB3IL1, RAC3, RACGAP1, RAP2B, RAPGEF5, RARRES1, RARRES2, RASEF, RASGEF1B, RASL11B, RASL12, RBM24, RBMS3, RBPMS2, RECK, RECQL4, REG4, RERG, RFC3, RFC4, RFTN1, RGS1, RGS10, RGS4, RHOF, RHOJ, RIBC2, RIPK3, RNF150, RNF186, RNF19B, RNF215, RNF24, RPL22L1, RPRD1A, RPS29, RSPO3, RTBDN, RTEL1, RTTN, RUNX1T1, S100A14, S100A8, S100A9, S100P, SACK1A, SALL4, SAMD14, SAMHD1, SAMSN1, SAP30, SCARF2, SCD, SCEL, SCG5, SCNN1A, SCRG1, SEC14L1, SEC22B, SELP, SEMA4B, SERPINB5, SERPINB8, SERPINE1, SERPINE2, SERPINF1, SERPING1, SESN2, SETD5, SFRP1, SFRP2, SFRP4, SFXN1, SGCA, SGPP1, SGPP2, SH2D1A, SH2D3A, SH3BP4, SH3YL1, SIAE, SIDT1, SIGLEC10, SIGLEC8, SIPA1L2, SIRPA, SKP2, SLA, SLC23A2, SLC24A3, SLC25A13, SLC25A28, SLC25A37, SLC28A3, SLC29A2, SLC2A3, SLC2A5, SLC34A2, SLC35A1, SLC35A3, SLC39A1, SLC47A1, SLC4A11, SLC6A14, SLC6A20, SLC6A8, SLC9A7, SLCO4A1, SLIT2, SLIT3, SLPI, SMAD2, SMAD4, SMAP1, SMCHD1, SMOC2, SMPDL3A, SMURF2, SOCS1, SOCS6, SORBS1, SORBS2, SOSTDC1, SOX21, SOX9, SPAG5, SPARC, SPARCL1, SPDEF, SPINK5, SPINT1, SPINT2, SPMIP4, SPON1, SPRR1A, SPRR1B, SPRR3, SREBF1, SRGN, SRPX, SSPN, SSR1, ST14, ST3GAL2, ST6GALNAC2, STEAP4, STIL, STK35, STT3A, STX11, STX19, STX1A, STYX, SUCNR1, SULF1, SULF2, SULT1C2, SUSD4, SUSD5, SYDE1, SYK, SYNE2, SYNPO2, SYT11, SYT7, TACR2, TAF6, TAGLN, TBC1D16, TBX21, TBXA2R, TCEA2, TCEA3, TCEAL2, TCF4, TCFL5, TDRKH, TFAP2A, TFF3, TGFB1I1, TGFB2, TGFB3, THBS1, THBS2, THBS4, THRA, THRAP3, THY1, TIMELESS, TIMP2, TIPIN, TLN2, TLR3, TM4SF20, TMC4, TMC5, TMCO1, TMEM107, TMEM117, TMEM119, TMEM125, TMEM158, TMEM37, TMEM38B, TMEM45B, TMEM47, TMEM86A, TMEM9, TMEM97, TMPRSS11E, TMPRSS13, TMPRSS2, TMPRSS4, TNFAIP8, TNFRSF10D, TNFRSF11B, TNFRSF19, TNFSF13B, TNFSF9, TNNT1, TNPO1, TOMM22, TOP2A, TOX3, TPD52L1, TPMT, TPSAB1, TPX2, TRIB3, TRIM26, TRIM29, TRIM7, TROAP, TRPA1, TSPAN1, TSPAN13, TSPAN14, TSPAN4, TSPAN9, TTC22, TTC28, TTC9, TTK, TTLL7, TTR, TTYH2, TUB, TUBA1A, TUBG2, TWSG1, TXNDC9, TXNL1, TXNL4A, UBE2C, UBE2E2, UBE2M, UBE2S, UBE2T, UCHL1, UGT2A3, UGT2B17, USF1, USP11, USP14, USP21, VAPA, VDAC3, VEGFA, VILL, VIM, VPS52, VPS72, VSIG1, VTCN1, WDR41, WDR43, WDR72, WDR76, WFDC2, WIPF1, WNK2, WNT5B, WWC1, XRCC1, XYLT2, ZCCHC2, ZDHHC14, ZDHHC18, ZEB1, ZEB2, ZFPM2, ZIC2, ZIC5, ZNF117, ZNF185, ZNF423, ZNF462, ZNF480, ZNF503, ZNF511, ZNF687, ZNF704, ZNF79, ZNRF1, ZSWIM3
